Paper: PMC7790917
Source: Rummagene, which extracts columns of genes from supplementary tables. Genes are given as human symbols even where the study used another organism, and not in the table's order.

Column: v1.xml-Table_2_--Gene
Genes (13): CLDN12 CLDN3 TJP2 CLDN1 CLDN15 F11R CLDN2 OCLN CLDN8 TJP3 CLDN4 CLDN7 CLDN5
